Source: Rummagene, which extracts columns of genes from supplementary tables. Genes are given as human symbols even where the study used another organism, and not in the table's order.

Genes (5): SMAD4 APC TP53 ATM KRAS
Column: ccr-23-1129_supplementary_table_s6_suppts6.docx-0-Gene_symbol

Paper: PMC10870114
